Paper: PMC11964016
Source: Rummagene, which extracts columns of genes from supplementary tables. Genes are given as human symbols even where the study used another organism, and not in the table's order.

Column: JAH3-13-e035771.nxml-Table_2-All_samples
Genes (14): ABCC6, APP, ATP1A2, CACNA1A, COL3A1, COL4A1, COL4A2, COLGALT1, CTSA, FOXC1, GLA, HTRA1, NOTCH3, TREX1

Column: JAH3-13-e035771.nxml-Table_3-All_samples
Genes (6): ADA2, ARHGEF15, ATP11B, CSF1R, LAMB1, PLOD3

Column: JAH3-13-e035771.nxml-Table_4-Genes_from_SKAT_O
Genes (19): A2M, ADAM11, ADAMTS3, ANXA6, BMP1, COL11A2, COL21A1, COL8A2, EGLN3, FGF13, FGF2, HCFC1, IL11, LGALS8, PCSK6, PLXDC1, SULF1, SULF2, VEGFC

Column: JAH3-13-e035771-s001.pdf-0-Unnamed_0
Genes (8): ABCC6, APP, CACNA1A, COL3A1, COL4A1, COL4A2, COLGALT1, GLA
